Source: Rummagene, which extracts columns of genes from supplementary tables. Genes are given as human symbols even where the study used another organism, and not in the table's order.

Genes (2109): AADAT, AAR2, ABCC2, ABCC3, ABCC9, ABCF2, ABI3BP, ABL1, ABLIM1, ABRACL, ABT1, ACBD5, ACKR3, ACOT1, ACOT2, ACP2, ACP6, ACSS1, ACTA2, ACTG1, ACTN1, ACTR2, ACTR3, ACVR1, ACY1, ADA, ADAM12, ADAM19, ADAMTS1, ADAMTS5, ADAMTS6, ADAMTSL1, ADAR, ADAT2, ADCY7, ADGRE5, ADGRG1, ADM2, ADNP, ADRA1D, AEN, AFAP1, AFF3, AFG1L, AGER, AGMAT, AGO2, AGPAT1, AGPAT3, AGTRAP, AIFM2, AIMP1, AK1, AK5, AKAP19, AKR1A1, AKT2, ALCAM, ALDH18A1, ALDH1B1, ALG14, ALG3, ALG8, ALKBH3, ALKBH4, ALKBH8, ALPK2, ALYREF, AMER1, AMIGO2, AMMECR1, AMMECR1L, AMPD2, AMPD3, ANGPT1, ANGPTL2, ANK1, ANK2, ANK3, ANKRD13B, ANKRD13D, ANKRD28, ANKRD34A, ANKRD40, ANKRD53, ANKRD65, ANO7, ANP32A, ANP32B, ANP32E, ANXA11, ANXA3, ANXA6, AOX1, AP1M2, AP1S1, AP4S1, AP5B1, APCDD1L, APEX1, APH1A, APOBEC3B, APOBEC3C, APOBEC3D, APOBEC3F, APOBEC3G, APOL1, APOL3, APOL6, ARAP1, ARF3, ARHGAP11A, ARHGAP19, ARHGAP21, ARHGAP22, ARHGAP23, ARHGAP31, ARHGAP6, ARHGEF17, ARHGEF19, ARHGEF2, ARHGEF25, ARHGEF39, ARHGEF40, ARHGEF6, ARID1A, ARID1B, ARID2, ARID3A, ARID5B, ARL10, ARL4A, ARL8A, ARMC6, ARMCX1, ARMCX6, ARPIN, ARSB, ARSI, ARSJ, ASAH2, ASB7, ASPSCR1, ASXL1, ATE1, ATF1, ATL3, ATN1, ATOH8, ATOSB, ATP2B4, ATP5PB, ATP6V0D2, ATP8B1, ATP8B3, ATP9A, ATXN1, ATXN2L, ATXN7L3, AURKA, AXL, B3GALT2, B3GALT6, B3GNT5, B3GNT9, B4GALNT4, B4GALT2, B4GALT5, B9D1, BABAM1, BABAM2, BAD, BAIAP2L1, BAIAP2L2, BAK1, BATF2, BAZ2B, BBOF1, BBX, BCAR1, BCAR3, BCAT1, BCL2L1, BCL2L13, BCL3, BCL7C, BCL9, BCL9L, BCOR, BDH2, BDNF, BEND3, BEST3, BEX3, BHLHE40, BICRAL, BIRC5, BIVM, BMP5, BMPER, BNC2, BNIP1, BOD1, BOK, BORA, BPNT1, BRIX1, BRPF3, BRSK1, BTBD19, BTBD3, BTF3L4, BTN2A1, BTN3A2, BTN3A3, BUB1B, BUD13, BYSL, C11orf68, C11orf87, C19orf12, C19orf44, C1QTNF6, C1R, C1RL, C1S, C1orf159, C3orf18, C6orf132, C6orf141, C8orf33, CAB39L, CACNB1, CACNB3, CALD1, CALHM2, CALHM5, CAMK1, CAMK2A, CAMKK1, CAMTA2, CAND2, CAP2, CAPN1, CAPN15, CAPN2, CAPSL, CAPZB, CARD10, CARD16, CARD6, CARM1, CARS2, CASKIN2, CASP1, CASP10, CASP4, CASP8, CAV1, CAV2, CAVIN3, CBL, CBLB, CBLN3, CBR3, CBS, CC2D2A, CCBE1, CCDC102A, CCDC106, CCDC107, CCDC149, CCDC163, CCDC167, CCDC190, CCDC191, CCDC22, CCDC40, CCDC43, CCDC51, CCDC59, CCDC71L, CCDC80, CCDC81, CCDC88B, CCDC9, CCDC9B, CCL26, CCN5, CCNA2, CCNB1, CCNB2, CCNJ, CD101, CD63, CDA, CDC16, CDC25B, CDC42EP1, CDC42SE1, CDCA3, CDCA8, CDH10, CDH20, CDH3, CDH6, CDK15, CDK20, CDK2AP1, CDK4, CDK5, CDK5RAP2, CDK6, CDKAL1, CEACAM1, CENPL, CEP120, CEP170, CEP20, CEP41, CEP57, CERCAM, CERS2, CERS4, CERS5, CFAP97, CFLAR, CFTR, CGB7, CGB8, CHCHD5, CHCHD6, CHD3, CHD8, CHD9, CHMP6, CHN1, CHST3, CIAO3, CIART, CILK1, CIMAP1B, CIPC, CITED2, CIZ1, CKAP4, CLCA2, CLCF1, CLDN11, CLEC2B, CLIC1, CLIC6, CLMP, CLN3, CLOCK, CLPP, CMBL, CMKLR2, CMPK2, CMTM3, CNIH3, CNN2, CNOT9, CNRIP1, CNTLN, CNTNAP1, COA3, COA6, COA7, COG7, COIL, COL13A1, COL16A1, COL27A1, COL6A3, COL8A1, COLGALT2, COMMD4, COMMD5, COMMD7, COMMD9, COMT, COPG1, COPS6, COPZ2, COQ3, CORO2B, COX10, CPA3, CPED1, CPNE7, CPS1, CPSF2, CPZ, CRACR2A, CRADD, CREB3L1, CREBBP, CRIM1, CRPPA, CRTC3, CRYBG1, CRYZL2P-SEC16B, CSF1, CSK, CSPG4, CSTPP1, CTBP2, CTDNEP1, CTHRC1, CTPS2, CTSC, CTSZ, CUEDC2, CUL4A, CUL7, CUTA, CUTC, CWC22, CWC27, CWF19L1, CXCL12, CYB561, CYB5D1, CYC1, DAB2, DAB2IP, DAGLA, DAXX, DAZAP1, DBF4B, DBNDD2, DCAF15, DCBLD1, DCHS1, DCLK2, DCLRE1A, DCP1B, DCTD, DDA1, DDAH2, DDR2, DDX20, DDX39A, DDX54, DDX6, DDX60, DDX60L, DECR1, DEDD, DEF6, DENND11, DENND1A, DENND1B, DENND2B, DENND4B, DEPDC1, DEPP1, DFFB, DGKB, DGKG, DGLUCY, DHRS3, DHX35, DHX58, DIAPH2, DIO2, DIP2C, DIPK1B, DIS3L, DISC1, DKK1, DLG3, DLG4, DLX1, DMTN, DMWD, DNAAF5, DNAJB11, DNAJC14, DNAJC15, DNAJC17, DNAJC19, DNAJC22, DNAJC4, DNAJC7, DNLZ, DNMT3A, DNPH1, DOCK10, DOCK2, DOHH, DPAGT1, DPH1, DPH5, DPP7, DRAM2, DTNBP1, DTX2, DTX3, DTX3L, DTYMK, DUS2, DUSP16, DUSP8, DXO, DYNC2H1, DYRK2, DYRK4, DZIP1L, E2F3, ECHDC2, ECM1, ECPAS, ECSIT, ECT2, EDC3, EDN1, EEF1AKMT2, EEF1AKMT3, EFEMP2, EGF, EGFLAM, EGLN2, EHBP1, EHMT2, EIF2AK2, EIF2D, EIF3F, EIF5AL1, EIF6, ELAPOR1, ELFN2, ELK3, ELL2, ELMOD3, ELOVL6, ELP5, EML2, EMP1, EMP3, ENG, ENO3, ENTREP3, EPB41L1, EPC1, EPC2, EPHA4, EPHB2, EPHB4, EPSTI1, ERAP2, ERBB2, ERBIN, ERCC2, ERCC5, ERCC8, ERF, ERG28, ERGIC1, ESPL1, ETS1, ETV6, EVA1A, EVI2A, EVI2B, EXD2, EXOSC10, EXOSC5, EXOSC7, EXOSC8, F2RL1, FAAP20, FAAP24, FADD, FAH, FAM110A, FAM131C, FAM171A1, FAM174A, FAM204A, FAM47E, FAM50B, FANCD2, FANK1, FAP, FAR2, FARS2, FAS, FASTK, FAT4, FAXC, FBLIM1, FBRS, FBXL19, FBXO10, FBXO28, FBXO30, FBXO39, FBXO4, FBXO41, FBXO6, FBXW4, FCGRT, FCMR, FDPS, FERRY3, FGD1, FGF1, FGF13, FGF2, FHIP2A, FHL2, FHL3, FIGN, FIGNL2, FILIP1L, FKBP10, FKBPL, FLOT1, FLRT2, FLT3LG, FMN1, FMNL1, FNDC3B, FNTB, FOSL2, FOXJ2, FOXL2, FOXL2NB, FOXM1, FOXO3B, FRA10AC1, FRK, FRMD4A, FRMD6, FRMPD4, FSD1, FST, FUNDC1, FURIN, FXYD5, FZD2, FZD7, GABPB2, GADD45GIP1, GAL3ST4, GALC, GALNT3, GALNT5, GANC, GAR1, GAS1, GASK1B, GBGT1, GBP1, GBP2, GBP3, GBP4, GDF15, GDF5, GET1-SH3BGR, GFER, GFRA1, GHDC, GJA1, GLDN, GLI1, GLI2, GLIPR1, GLIS1, GLIS2, GLT8D2, GLTP, GMEB1, GMPR2, GNB3, GNPAT, GOLGA2, GOLGA5, GOLGA6L4, GOPC, GOSR1, GPATCH3, GPATCH4, GPN1, GPN2, GPNMB, GPR137, GPR162, GPR39, GPR78, GPR85, GPR87, GPRASP2, GPSM3, GPX7, GPX8, GRAMD1A, GRAMD2B, GREM1, GREM2, GRHL3, GRIA4, GRIN2D, GRIP2, GRK2, GRPEL2, GSAP, GSTM1, GSTM4, GSTM5, GTF2H4, GTF2I, GTF2IRD1, GTF2IRD2, GTF3C6, GULP1, GYG2, GYPC, GYPE, HACD4, HACL2, HAS2, HAX1, HCAR1, HDAC2, HDAC7, HDAC8, HDAC9, HDGF, HDGFL3, HECW2, HERC4, HERC6, HEXIM2, HFE, HHAT, HIC1, HINT3, HIVEP1, HIVEP2, HKDC1, HLX, HMBOX1, HMGA2, HMGCR, HNMT, HNRNPR, HOMER3, HOXA5, HOXA6, HOXA7, HOXB2, HOXB3, HOXB5, HOXB6, HOXB7, HOXC10, HOXD10, HOXD11, HOXD13, HPS4, HPS6, HRCT1, HRH1, HROB, HS3ST3A1, HSBP1L1, HSD17B11, HSD3B7, HSF1, HSF2BP, HSPA5, HSPB1, HSPBAP1, HSPBP1, HTR1D, HUNK, HYI, IARS1, IBTK, ICA1L, ICAM1, ICAM3, IDH3B, IER5L, IFI16, IFI27L2, IFI35, IFI44, IFI44L, IFIH1, IFIT1, IFIT2, IFIT3, IFITM1, IFITM2, IFNGR2, IFRD2, IFT74, IGDCC4, IGF2BP3, IGFBP3, IKBKE, IL15, IL15RA, IL17RC, IL17RE, IL27RA, IL7, IL7R, INAVA, INHBA, INHBB, INO80, INO80D, INO80E, INPP4B, INPP5D, INPP5J, INPPL1, INSYN2B, INTS14, INTS3, INTU, INVS, IPO4, IPO5, IPO8, IQCE, IQCK, IQGAP3, IRAK1, IRF2, IRF9, IRS1, ISG15, ISG20, ISOC2, ISY1-RAB43, ITGA11, ITGA4, ITGA5, ITGBL1, ITIH3, ITPA, ITPKB, ITPR3, ITPRIP, ITPRIPL2, JADE2, JAG1, JAM2, JAZF1, JHY, JPH2, JRK, KALRN, KANK1, KANK4, KANSL1, KAT2A, KAZALD1, KAZN, KBTBD7, KCND2, KCNE3, KCNE4, KCNIP3, KCNJ8, KCNK2, KCNK6, KCNMA1, KCNQ5, KCNS1, KCNT2, KCTD1, KCTD10, KCTD15, KCTD18, KDELR1, KDELR3, KDM4D, KDM5C, KDM6B, KIAA0753, KIF13A, KIF17, KIF18B, KIF1C, KIF20A, KIF22, KIF24, KIFC3, KIRREL1, KLHDC7B, KLHDC8B, KLHL17, KLHL18, KLHL4, KLHL9, KLRD1, KMO, KMT2B, KMT2D, KMT2E, KNSTRN, KRABD3, KRR1, KRT17, KRT18, KRT34, KRT7, KRT80, KRT81, KRT86, KRTAP1-5, KRTAP2-3, KRTCAP2, L3MBTL2, L3MBTL3, LAMA4, LAMB1, LAMB3, LAMTOR1, LAMTOR4, LARP1, LARS1, LASP1, LCLAT1, LDLR, LDOC1, LETM1, LGR5, LHX9, LIAT1, LIF, LIG3, LIMA1, LIMK1, LIMS2, LIN9, LMAN2L, LMO4, LOC102724560, LOC122526780, LOC728743, LONP1, LOX, LOXL1, LOXL3, LPAR1, LPAR2, LPGAT1, LPP, LRFN4, LRGUK, LRIG3, LRMDA, LRP1, LRP10, LRP12, LRRC17, LRRC2, LRRC27, LRRC41, LRRC42, LRRC4C, LRRC59, LRRC61, LRRC8D, LRRK1, LRRTM3, LRTOMT, LSM10, LSM5, LSM7, LTAP1, LTBP2, LTBP4, LTBR, LURAP1L, LY6K, LYPD6B, LYSMD1, LYSMD2, LZIC, LZTS2, MACROH2A2, MAD2L1BP, MAFG, MAGED1, MAGED2, MAGED4B, MAGOHB, MALL, MAMDC2, MAML2, MAMSTR, MAP3K10, MAP3K11, MAP3K2, MAP3K20, MAP3K7CL, MAP4K2, MAPK12, MAPK13, MAPK3, MARCKS, MARK1, MARS1, MARVELD1, MB21D2, MBOAT7, MCPH1, MCRIP2, MCTS1, MCTS2, MDC1, MDFIC, MDM2, MED12, MED12L, MED18, MED22, MED24, MED27, MED8, MEDAG, MEIS3, MEOX1, MEST, METAP1D, METTL16, METTL21A, METTL22, METTL5, MEX3A, MEX3C, MFAP2, MGAM, MGAT4C, MGST1, MGST2, MIA2, MICAL1, MID2, MIIP, MINDY1, MIOS, MISO1, MITF, MKS1, MKX, MLKL, MLLT10, MLLT11, MLLT6, MLPH, MLX, MMACHC, MMADHC, MMP14, MMP16, MMP19, MMP3, MMS19, MN1, MOCOS, MOK, MON1A, MORN2, MORN4, MPP4, MPP7, MPPE1, MR1, MRGBP, MRGPRF, MRPL11, MRPL15, MRPL19, MRPL23, MRPL24, MRPL28, MRPL3, MRPL4, MRPL43, MRPL9, MRPS15, MRPS24, MRPS34, MRPS7, MSANTD3, MSL1, MSMO1, MSN, MSRB3, MTA1, MTA2, MTA3, MTBP, MTCH1, MTCL2, MTHFD1, MTMR11, MTMR2, MTMR4, MTMR6, MTREX, MTX1, MTX3, MUC1, MUS81, MVB12A, MVB12B, MVP, MX1, MX2, MXRA8, MYADM, MYD88, MYDGF, MYG1, MYL6B, MYL9, MYLK, MYO19, MYOF, MYPN, MZT2A, MZT2B, NAA60, NABP2, NACA, NACC1, NACC2, NAGPA, NAT14, NAT9, NAV1, NAV3, NBAS, NCALD, NCOA6, NCOR1, NCOR2, NCSTN, NDST1, NDUFA9, NDUFAF6, NDUFAF8, NDUFB4, NDUFC1, NEDD1, NEIL1, NEIL3, NEK10, NEK11, NEK3, NEK7, NELFCD, NEMF, NEURL4, NEXN, NF1, NFATC1, NFATC4, NFE2, NFIC, NFIX, NFKB1, NFKBID, NFKBIL1, NFXL1, NHERF2, NHLRC3, NIPAL2, NKX2-5, NLE1, NLRC5, NLRP1, NLRP10, NLRX1, NME1, NME4, NMI, NNMT, NOB1, NOG, NOL10, NOL4L, NOTCH2NLA, NPM3, NPR2, NR2C2AP, NR2F1, NR2F6, NRAS, NREP, NRG1, NRP1, NRROS, NRXN3, NSD1, NSMAF, NSMCE1, NT5C, NTHL1, NTN4, NTPCR, NUAK1, NUAK2, NUCB2, NUDT3, NUP205, NUPR1, NXPE3, NXPH2, NYAP2, OAS1, OAS2, OAS3, OASL, OBSCN, OBSL1, OCIAD2, ODAD2, OFD1, OLFM3, OLFML2B, OLR1, OR2W3, ORAI2, ORC2, OSCP1, OSR1, OTUD4, OVCA2, OXTR, P2RX6, P2RY11, P3H3, P3H4, PABPC4L, PABPN1, PACSIN3, PADI1, PALLD, PALM, PAMR1, PAPPA, PAQR7, PARD3B, PARL, PARP10, PARP14, PARP2, PARP3, PARP8, PARP9, PATJ, PBX2, PCBD2, PCBP4, PCDHB13, PCDHB14, PCDHB16, PCDHB2, PCDHB8, PCDHGA4, PCDHGA6, PCDHGB2, PCDHGB3, PCDHGB7, PCDHGC3, PCED1B, PCGF2, PDCD1LG2, PDE1A, PDE1C, PDE4A, PDGFB, PDGFC, PDGFRB, PDHX, PDK2, PDLIM1, PDLIM2, PDLIM7, PDS5A, PDSS2, PDZD2, PEAR1, PEF1, PEMT, PER2, PEX11A, PEX14, PFAS, PFN2, PGAP2, PGAP4, PGGHG, PGGT1B, PHB2, PHF11, PHF14, PHF19, PHF2, PHF21A, PHF23, PHF8, PHKA2, PHKB, PHLDA3, PHLDB1, PHLDB2, PIERCE1, PIEZO2, PIF1, PIGB, PIGBOS1, PIGC, PIGK, PIGO, PIGP, PIP5K1A, PITPNM2, PKDCC, PKIG, PKMYT1, PKN1, PKN3, PKP3, PLAAT4, PLAC8, PLAGL2, PLAU, PLAUR, PLCB4, PLCL2, PLEKHA2, PLEKHA4, PLEKHG4, PLEKHG5, PLEKHN1, PLEKHO1, PLIN2, PLIN3, PLK1, PLOD3, PLP2, PLPP2, PLPP7, PLPPR3, PLPPR4, PLPPR5, PLSCR1, PLSCR3, PLXNB1, PLXNB3, PML, PMM2, PMP22, PODNL1, POGK, POLDIP2, POLR1G, POLR1H, POLR3D, POLRMT, POMGNT1, POMZP3, PON2, PORCN, POSTN, POU6F1, PPIL1, PPME1, PPP1R13L, PPP1R14B, PPP1R18, PPP1R3B, PPP1R8, PPP4R1, PPRC1, PPT2, PRC1, PRDM1, PRDM10, PRELID1, PRELID2, PRELID3B, PRICKLE1, PRICKLE2, PRLR, PRMT5, PRMT6, PRORP, PRR11, PRR12, PRR13, PRR16, PRR5L, PRSS23, PRTFDC1, PRUNE2, PRX, PRXL2C, PSG1, PSG11, PSG2, PSG3, PSG4, PSG5, PSG6, PSG7, PSG8, PSG9, PSMB10, PSMB5, PSMB6, PSMB8, PSMC3, PSORS1C1, PSRC1, PSTPIP2, PTBP2, PTCH1, PTGES3L, PTGFR, PTGR3, PTPA, PTPN22, PTPN9, PTPRB, PTPRC, PTPRE, PTPRG, PTPRQ, PVR, PWWP2B, PXDC1, PYCR1, PYM1, PYROXD1, PYROXD2, QPRT, QRSL1, QTRT1, QTRT2, RAB11FIP2, RAB13, RAB22A, RAB29, RAB36, RAB3IL1, RAB42, RAB7B, RABEPK, RABGGTA, RAC2, RACGAP1, RAD51D, RAI1, RANGRF, RAPGEF3, RARA, RARG, RASA1, RASL10B, RBBP9, RBM3, RBM43, RBM7, RBMS3, RBMX, RBMXL1, RBPMS, RCAN1, RCC1L, RCHY1, RCN1, REC8, REEP2, REPIN1, RFFL, RFNG, RGP1, RGPD3, RGPD5, RGS11, RGS14, RGS19, RGS3, RGS4, RGS9, RHBDD3, RHBDL2, RHOBTB1, RHOT1, RIC8A, RIGI, RILPL1, RIN1, RIN2, RIN3, RIOX2, RIPOR1, RIT1, RITA1, RNASEH2B, RNF145, RNF169, RNF2, RNF213, RNF214, RNF215, RNF31, RNF44, RNF5, RNF7, RNH1, RNLS, ROBO3, ROBO4, ROM1, ROS1, RP9, RPAP1, RPL29, RPL30, RPL7L1, RPS27L, RPS6KA4, RPTOR, RREB1, RRP15, RRS1, RSAD2, RTL3, RTL6, RTN4RL1, RTP4, RUNX2, RUSC2, RWDD3, RWDD4, RXRA, S100A11, S100A16, S100A2, S100A3, S100PBP, S1PR2, SALL4, SAMD10, SAMD12, SAMD9, SAMD9L, SAPCD2, SARDH, SASH1, SBK2, SBNO2, SBSPON, SCAF8, SCARA3, SCFD2, SCG2, SCG5, SCHIP1, SCMH1, SCN2A, SCN8A, SCNM1, SCP2, SCRN1, SCRN2, SEC13, SEC24A, SEC24D, SECTM1, SELENOH, SELENON, SEMA3A, SEMA3B, SEMA3C, SEMA3D, SEMA3E, SEMA4C, SEMA6B, SENP1, SENP3, SENP6, SEPHS1, SERP2, SERPINB7, SERPINB8, SERPINE1, SERPINH1, SERTAD3, SETD1B, SETD7, SFXN4, SGCE, SGO1, SGPL1, SH2D5, SH3BP1, SH3BP5L, SH3PXD2A, SH3RF2, SH3RF3, SH3TC1, SH3TC2, SH3YL1, SHANK3, SHC1, SHFL, SHISA5, SHLD2, SHOX2, SHROOM2, SIGIRR, SIMC1, SIN3B, SIRPA, SLAIN2, SLC11A2, SLC12A7, SLC12A8, SLC12A9, SLC15A3, SLC16A13, SLC16A14, SLC17A9, SLC19A1, SLC22A5, SLC25A43, SLC26A11, SLC35B4, SLC35C1, SLC35D1, SLC38A1, SLC38A11, SLC38A5, SLC38A6, SLC38A7, SLC39A1, SLC39A11, SLC39A7, SLC43A3, SLC45A3, SLC4A1AP, SLC4A2, SLC4A3, SLC52A1, SLC61A1, SLC67A1, SLC6A9, SLC71A1, SLC75A1, SLC7A1, SLC7A14, SLC9A8, SLC9B2, SLITRK1, SLITRK4, SLITRK5, SMAD1, SMAD3, SMAD6, SMAGP, SMARCAL1, SMARCE1, SMIM10, SMIM15, SMKR1, SMO, SMTN, SMYD5, SNAI2, SNAPC1, SNCG, SNRPC, SNRPD1, SNTB1, SNUPN, SNX13, SNX27, SNX33, SNX9, SOCS2, SOCS6, SORBS3, SORD, SP100, SP110, SPAG17, SPAG5, SPART, SPATA17, SPATA20, SPATC1L, SPC24, SPC25, SPCS2, SPDL1, SPEF2, SPHK2, SPIN1, SPOCD1, SPOPL, SPRED3, SPRYD4, SRC, SREK1IP1, SRF, SRSF8, SSC5D, SSH3, SSPN, SSRP1, ST6GALNAC6, STAG1, STAMBPL1, STAP2, STARD10, STARD4, STAT5A, STAT6, STBD1, STEAP3, STK10, STK32B, STK36, STOML2, STRN3, STT3A, STX10, STXBP2, STXBP5, STYK1, SUGCT, SULF1, SUPT20H, SUV39H1, SV2A, SVIL, SYDE1, SYNC, SYNGAP1, SYNJ2, SYPL2, SYT12, SYT15, SYT15B, SYT16, TACO1, TACSTD2, TADA1, TADA3, TAGLN2, TANGO6, TAOK1, TAP1, TARS2, TBC1D2, TBC1D22B, TBKBP1, TBL1XR1, TBL2, TBX15, TBX18, TBXA2R, TCEA3, TCEAL1, TCEAL8, TCERG1, TCF12, TCF3, TCF4, TCOF1, TCP11L2, TCTN2, TDRD3, TEAD2, TEAD3, TESMIN, TET1, TET2, TFAP4, TFE3, TFEB, TFG, TFPI, TFPT, TGFB1I1, TGFB2, TGFBRAP1, TGIF2, THAP4, THBS1, THBS3, THBS4, THOC5, THRA, THTPA, TIAM2, TICAM2, TIGD5, TIMCC, TIMM13, TIMM44, TLE4, TLE5, TLL1, TLR3, TLR4, TM4SF1, TM9SF1, TM9SF4, TMBIM1, TMBIM4, TMCO4, TMEM101, TMEM126A, TMEM138, TMEM140, TMEM147, TMEM154, TMEM167A, TMEM184A, TMEM192, TMEM204, TMEM209, TMEM216, TMEM217B, TMEM218, TMEM222, TMEM223, TMEM231, TMEM237, TMEM248, TMEM267, TMEM268, TMEM43, TMEM54, TMEM62, TMEM63A, TMEM79, TMEM80, TMEM9, TMEM94, TMPO, TMPRSS15, TMSB4X, TMUB1, TMUB2, TMX3, TNFAIP2, TNFRSF10A, TNFRSF11B, TNFRSF14, TNFRSF1A, TNFSF10, TNFSF12, TNPO2, TNRC18, TNS2, TNS3, TOMM40, TOMM40L, TOP2B, TOX, TPCN2, TPM1, TPM4, TPX2, TRABD2A, TRAF3IP2, TRAF5, TRANK1, TRAPPC13, TRERF1, TRIB2, TRIB3, TRIM14, TRIM21, TRIM22, TRIM32, TRIM38, TRIM46, TRIM5, TRIM56, TRIM58, TRIM6, TRIM8, TRIOBP, TRIP6, TRMT1, TRMT44, TRNAU1AP, TROAP, TRPC4, TRPC6, TRPV2, TSC22D3, TSEN15, TSHZ1, TSKU, TSLIG3B, TSLIG3C, TSPAN10, TSPAN17, TSPAN4, TSPAN8, TSPO, TSR3, TSSC4, TTC27, TTC39B, TTC7B, TUBA1B, TUBA8, TUBB, TVP23C-CDRT4, TWIST2, TXNDC15, TXNRD2, TYMP, TYRO3, TYW2, TYW3, UACA, UBA7, UBE2C, UBE2E1, UBE2J1, UBE2L6, UBE2Q1, UBE2Q2, UBE2R2, UBL4A, UBTD1, UBXN11, UCKL1, UFC1, UFSP2, UGP2, UNKL, UPRT, UQCC1, URM1, UROD, USF1, USF2, USP18, USP21, USP24, USP30, USP6, UTP25, UTRN, UVRAG, VAMP8, VANGL1, VARS1, VARS2, VASP, VCAM1, VCAN, VEGFB, VEGFC, VEPH1, VILL, VIT, VMA22, VPS33A, VPS35L, VPS36, VPS52, VPS54, VSTM5, VXN, WARS1, WASF2, WASHC2C, WDFY1, WDR1, WDR12, WDR18, WDR4, WDR43, WDR46, WDR59, WDR74, WDR75, WDR81, WIPF1, WIZ, WNT2, WNT5A, WSB2, WWP2, XAF1, XBP1, XIAP, XKR8, XPOT, XRCC4, XTBD1, XYLT2, YAP1, YARS1, YIPF2, ZBED1, ZBTB12, ZBTB17, ZBTB2, ZBTB24, ZBTB38, ZBTB39, ZBTB4, ZBTB47, ZBTB7B, ZBTB8A, ZC3H7B, ZC3HAV1, ZC3HC1, ZCCHC10, ZCCHC4, ZCRB1, ZDHHC1, ZEB2, ZFHX3, ZFHX4, ZFP36L2, ZFP37, ZFP64, ZFP91, ZFR, ZFYVE9, ZHX2, ZIC1, ZMIZ1, ZMPSTE24, ZMYM3, ZMYM4, ZMYND11, ZMYND8, ZNF16, ZNF202, ZNF205, ZNF214, ZNF275, ZNF32, ZNF358, ZNF362, ZNF365, ZNF37A, ZNF384, ZNF395, ZNF444, ZNF462, ZNF469, ZNF484, ZNF496, ZNF521, ZNF532, ZNF546, ZNF576, ZNF579, ZNF605, ZNF613, ZNF618, ZNF621, ZNF628, ZNF629, ZNF649, ZNF668, ZNF688, ZNF689, ZNF692, ZNF710, ZNF714, ZNF746, ZNF747, ZNF764, ZNF768, ZNF777, ZNF783, ZNF785, ZNF792, ZNF827, ZNF839, ZNF853, ZNF93, ZNFX1, ZP3, ZSCAN12, ZSCAN26, ZSCAN30, ZSWIM3, ZXDA, ZYX
Column: mmc5.xlsx-Sheet2-Unnamed_0

Paper: PMC12603759 (part 2 of 3)
